Source: Rummagene, which extracts columns of genes from supplementary tables. Genes are given as human symbols even where the study used another organism, and not in the table's order.

Genes (11): SLC16A7 HIF1A FN1 MYC VEGFC IGFBP5 PDK1 NOTCH1 PECAM1 PDHA1 SLC16A1
Column: 41746_2025_2286_MOESM1_ESM.pdf-1-Samples; 41746_2025_2286_MOESM1_ESM.pdf-1-Unnamed_2; 41746_2025_2286_MOESM1_ESM.pdf-1-Unnamed_5; 41746_2025_2286_MOESM1_ESM.pdf-1-Unnamed_11; 41746_2025_2286_MOESM1_ESM.pdf-1-Unnamed_17; and 1 more

Genes (20): CEP68 WARS2 BTF3L4 C1orf162 PCBP1 SFXN5 ST3GAL3 FAM161A MKNK1 TPRG1 RTN4 GDAP2 CDC20 DNAJC19 DYSF SENP2 YBX1 AUP1 FOXJ3 NRAS
Column: 41746_2025_2286_MOESM1_ESM.pdf-6-LSG1

Genes (16): PELI1 ROR1 MED8 PTCH2 PSME4 ST7L PEX13 DCTN1 ATP13A4 ALG6 SCMH1 AFTPH CEPT1 GNB4 ZMPSTE24 TEX261
Column: 41746_2025_2286_MOESM1_ESM.pdf-6-PARL

Paper: PMC12864923
